Paper: PMC4654483
Source: Rummagene, which extracts columns of genes from supplementary tables. Genes are given as human symbols even where the study used another organism, and not in the table's order.

Column: pone.0143079.s001.doc-0-Gene
Caption: value. The final set included 42 SNPs in 25 genes related to growth factors[18,24,26,34–36,38–42] (**S1 Table**)  Polymorphisms in growth factor related genes and effect on five-years mortality.GT, genotype; SNP, single nucleotide polymorphism; N, number of subjects; HR, hazard ratio; CI confidence interval; NE, not estimable.(DOC)  Click here for additional data file
Genes (7): CCN2, FGFR4, KLF5, PDGFD, TGFBR1, TGFBR2, VEGFA
